Paper: PMC12166618
Gene lists read by software from the paper's tables and supplementary files (Rummagene). Names were converted to human gene symbols, whatever the organism studied; row order is not kept.

Column: 12944_2025_Article_2633.nxml-Table_1-Unnamed_0
Genes (10): ACAT1, ACSL3, ACSL4, AGPAT3, DGAT1, DGAT2, FASN, GPAT4, MGLL, PNPLA2
